Paper: PMC11055791
Gene lists read by software from the paper's tables and supplementary files (Rummagene). Names were converted to human gene symbols, whatever the organism studied; row order is not kept.

Column: 10875_2024_1718_MOESM1_ESM.docx-1-Antibody
Genes (11): CCR7, CD14, CD19, CD28, CD38, CD4, CD69, CD8A, FAS, IL7R, TIGIT
